Gene lists read by software from the paper's tables and supplementary files (Rummagene). Names were converted to human gene symbols, whatever the organism studied; row order is not kept.

Genes (1093): FBXO32 ADAMTS7 RWDD2A POLA2 MTUS1 ZNHIT3 GNGT2 HLA-DQB1 GSPT2 NAP1L1 DBT FLT4 WIPI1 CCDC30 MSRB3 ZNF480 ATG4C POMZP3 CDH13 ZBTB45 AASDH TXNIP ADGRF5 ZNF747 ACKR4 CEACAM7 INPP4B EFNA5 PDPN KRAS YAE1 SULT1C2 ZNF90 F2RL3 TBX19 HCFC1R1 ZDBF2 OCEL1 MYL12B TCEANC2 ID1 SMARCE1 FABP5 FBXO36 PCLO PRMT9 PFDN4 HOXB3 DNASE1 ZMYM1 NQO1 LYPD5 CALCOCO1 MTIF2 PDE8A RPL36A CH25H SRGAP3 HSPB1 MED20 C1QTNF2 GIMAP2 SLC25A37 GRAPL DHH TTF1 KLF12 GPALPP1 DNASE1L3 WNT9B PLCB1 IDH2 ZFHX3 ETV2 GPR137C HTRA1 PTP4A3 JPH4 C14orf132 ACAA2 CCL4 MPG SPTLC3 FHL2 MEF2A CFAP92 ZNF726 ABHD4 SPRYD3 RET PAFAH2 SLC9A9 ADAMTS15 ZC3H8 RGS17 FBLN7 MAGEH1 ADAM15 COX5B GPR85 OGFOD2 NPHP1 NDUFB6 ZNF792 SCX MEX3B RPLP2 ST8SIA1 ZNF253 RPGRIP1 CERK SOBP SDC2 ADIRF ZNF19 MTR PSME3IP1 TMEM164 NID1 CD109 RIPK3 RTP4 GAB1 P2RY6 IPCEF1 H4C11 FSIP1 SYN2 DDI2 TPRKB SERINC2 ORMDL2 RCAN3 EDN1 CCDC127 GDF3 DDB2 NES OXSM GNG11 POLR2G MDFI TGM2 PMEPA1 CD55 ZNF605 PTGDS ZNF891 TNFRSF25 MRPL33 FAM171A1 UTRN MYMX ABCC10 RGL3 PODXL ANKRD50 COX16 SLC16A3 BRSK1 HOXA6 MAGED1 RASGRP3 PALMD APBA1 TGFB1 MRPS18A TNK2 PDCL TIE1 DDIT4 LY6H ZC3H6 UQCRB ZFP37 ZRANB3 ZFP14 MCM8 ZNF268 ODF2L STK32B ZNF530 QSER1 EEIG1 STAG3 VASH1 FAM110A CCNB1IP1 ANO6 CHMP4C ZNF85 SEC13 MATK CRADD C19orf44 S100P CREB5 ARMC7 SUN2 GUF1 MED27 TMSB15B PLS3 HECW2 RAC3 RNFT2 NIPAL3 CSTPP1 NLRC3 NLRX1 MCTS1 MSMO1 RTKN ZNF708 ZNF287 FADD DRC11 MIPOL1 ZSCAN9 CERT1 VIPAS39 ZNF660 PRMT2IP ZNF718 NCALD EEF1AKMT4 NTHL1 PCDHB15 PKHD1L1 UNC5A SPRY1 RTL8A SCN1B GBP3 ARHGAP4 C1QTNF4 ZSCAN26 EXOSC1 FER B3GAT2 FAM124B GIN1 ARHGAP6 DYNLT5 PTPRB ARHGDIB CEP126 CCNJL CBR4 VWA5A INPP5D OBI1 GTF2F2 CHRNE COL9A3 DUSP18 FAM50B CDCA4 FITM2 TTN NPNT BCAS3 MRPL15 CLSTN2 MT-ND6 ADGRA1 WASF3 SKA2 MYCT1 FKBP1B THNSL1 BMP6 SAAL1 PGAP4 CBX2 MRPS14 DPCD DYNC2I2 RTL8C FAM177A1 ZNF627 CARD6 RPL27 SPA17 CALHM2 MMP14 PTPRR SERPINE1 TNS1 TMOD2 ADA2 ZNF676 TSKU PSMB4 ALPL RMI1 FMNL3 COL5A2 TMEM170B BMPR2 ZNF92 POLA1 RPS6KA6 NDUFB4 DENND11 HS3ST1 KIZ APOL4 ADGRG3 TMEM255B GTF2E1 DUSP19 ZFP36 THSD1 YIF1B LIPC MRPS23 GPR146 EPB41 MAP10 DYNLT3 APCDD1 DCUN1D2 EMP3 SLC35E4 SPINT2 ZNF197 BCAM CYB5B LAMA4 SCN3A SYNM TMEM45A CD58 RARRES1 ARHGEF15 ZDHHC12 TACO1 LXN KNSTRN MMP11 SHROOM2 SCGB2A2 COX5A RNASE1 DPH5 PPL DCAF7 STPG1 PAX8 CAMK1D PPIH ZCCHC18 SLC47A1 ADPRM PCDHB10 POF1B ROM1 HRH1 OMA1 GOLGA6L10 GOT2 CD163L1 SECISBP2L RAB3C ELOVL1 SLC2A3 NOD2 ARL17A BTBD8 DEPP1 PDHB GBP2 IGFBP5 NPW CLDN12 WLS ZNF510 SRRM3 ZNF583 MMP17 LTC4S CFAP68 SLC29A1 HMGN3 CNIH1 CCDC144A TAC3 GPR22 HID1 GTF2H5 CDKN2B MSMP ARSK BCAT1 CLHC1 ZNF561 C20orf204 NUDT6 RCBTB2 ATM DIRAS3 DECR2 SBSPON HEPH MAP2K6 NDUFB3 RAB11A TBCE TMCC1 ATP5MC3 MMP28 CDH5 ACOT8 NMNAT2 BCHE ZBED8 RPS11 MOCS2 TIMM9 EPHX4 LNX2 GEMIN7 VLDLR MGLL GREM1 ESAM LSMEM1 CGNL1 MMS22L GAS2L3 FIP1L1 MXRA8 SYNPO TIGD2 PPP1R16B TGFBI SOCS6 PAFAH1B3 ZNF880 KIF26B SCAMP5 AKAP10 FSCN1 PNPO DGKE RBP1 TP53I11 ZNF883 SSC4D SLC24A1 SLC40A1 TFF2 HMOX2 IMMP1L BTG2 TRMT1L LIMS1 TRMT9B CARD16 ZNF793 ANGPTL2 FGR NAXE AKNAD1 FHL3 LAMP3 LFNG CYB5R5 PKP1 ATP2A3 PDZD4 LNX1 TLR5 SYT11 CSF2 ST3GAL6 RALA TPO GMPR2 EFCAB11 PDE9A DNAJC15 SAMD9 DMTF1 RHOBTB1 SH2D3C DGKA AKR1C3 PCDH12 GIMAP4 GABRD STK33 CDC50B NPTXR RNF25 ZNF608 ARVCF ATP6V1E1 GALNT10 SMAD9 SFXN1 CCDC88C OLFML2A REEP4 LRRC69 FAM174B USP53 APBA2 ADARB1 NANOS3 CRIP2 HARS2 RPS20 ABCG1 EHD2 TSPAN2 ACP6 GSG1L WWTR1 SFRP1 GALNT6 MCCC2 DLK2 DOCK6 PCYOX1L SHLD1 TRAF3IP2 BCL6B SLC25A1 MGP LRP12 ZNF133 MCF2L MEF2C IGSF3 RPA1 SNRNP35 C1QTNF3 ERAP2 ZBTB7C SV2B CPAMD8 PRIM1 ARL15 COL6A3 TCAF1 MR1 F3 MRAS N4BP2L2 PCDHB7 OPTN HS2ST1 HMGB3 SIPA1L2 EXOC3L1 ARHGEF28 PSORS1C1 SND1 LIMD2 SLC12A6 TMEM184B SCAND1 BGN CRTAC1 FDFT1 GCC2 PIGM GTF2H2 ARAP3 RPS16 GFI1B PTGS1 SCRN1 NCAM1 FGF7 ATP5PB TRAPPC6A ST8SIA6 FHIP2A ITGA9 ZSCAN12 GUK1 POLR1D OLFML1 TFF1 ZNF879 CCL21 ENO3 LOX RIMS1 ASS1 PXMP4 UBTD1 NDUFA8 TET1 TNFRSF21 GOLGA7 TBXA2R NUDT2 UBOX5 ANP32A MFAP2 PSMA4 RPS21 ZNF827 MRPL44 RPL27A ART4 TMEM160 PTGIS STXBP2 ANXA2R RORA TSPAN13 KALRN RASAL3 MYH10 TENM3 PEX1 PXDN SVBP ICOSLG CDKN1B CYP39A1 SLC26A4 SNED1 LMLN GPAM ISG15 SLC6A6 VPS25 CMKLR2 VMP1 ASXL3 LYST DBNDD1 GMDS DENND2C SAMD12 MYLK2 COL23A1 DNASE1L1 RND3 S100A10 SMCO3 LTB HOXA4 PIEZO2 SYNE2 DERL3 JRK NCOR2 GIMAP1 ATP13A2 ZFP30 PLCL2 PLCD4 SMC6 TNXB SHROOM4 GPSM2 VIP NRG3 TXNRD2 CCL28 ACKR2 ERCC4 MBP VPS45 SLC2A11 TMC8 ELK3 RNF112 PGD PCDH17 NT5E ATPSCKMT RBM41 BCL2 GIMAP7 MT-ND2 FKBPL NME5 STYX DIO2 TLR3 GRK5 DNAJC27 HOXB2 RPP25L SLCO2A1 PDE4D ZNF501 VAMP8 NUDT14 POC5 TMEM140 SPATA24 GADD45G DMTN MED11 SMYD3 TRMT2B DNAJB5 EID2B JAM3 CNIH4 SCHIP1 SGTB EEF1E1 LRFN3 DOK4 TM4SF18 NUP37 SOX18 CYTL1 PAK1 ZSCAN4 EXOG FKBP1C NAIP AQP1 ARMC1 ZNF571 UQCRHL PRKAB2 NAIF1 DHFR2 EFNA4 EBF1 ANKAR ARG2 FXYD5 CCDC150 HIP1 MFAP4 SLC22A4 ARMC9 B9D1 RHOBTB3 FMO4 ADSS1 ADAMTSL2 IRAG1 THEM6 PDCD2L GJA4 BRD3OS SIN3B TMEM204 POP1 MBNL1 IFI6 NHERF2 ITGA6 ZNF526 FLRT3 MRPL13 RLN2 SLC16A5 ROBO4 TMEM35A LCN6 TCIM DNAH14 SLC41A3 C17orf67 ITGA10 LIMD1 TRIM58 AAR2 FN3K NICOL1 CCDC141 CMKLR1 ZNF696 APOL3 RADIL AZIN2 GJC3 ZNF521 MTIF3 FITM1 SPRY3 N4BP3 CMTM8 PIK3AP1 PDE1C TMEM117 SH3GL1 ZNF69 CYB5R3 RAMP2 ZNF573 WRAP53 MGMT POSTN GABPB2 CFAP54 HOXA9 CCDC102B KCND3 SLC25A27 MLPH ZNF441 UEVLD SNAP29 LMBR1 COX7C ACSF2 ZNF33A NRP2 ANKRD28 EVA1A CARF ETAA1 PSPH B3GNT7 CNN2 ZNF415 FKBP7 ALDH2 CEP162 HTR2B DNAJA3 ZNF502 SHPRH ITSN2 ATP5PD CDH23 C6orf141 GCDH WDR53 ALDH16A1 ZC3H10 REEP1 EVI5 TTYH3 CCL3 FRY ZNF483 RPL28 CPNE3 TES MAP3K7CL C2CD4D TRAPPC11 ZBED8L UQCRH OAS1 ZNF250 MAPK7 ERC2 PDE7B LIG4 MAST3 ADAMTSL3 PCDHB14 FAM110D IRF2 DOCK5 CUBN COMMD3 SSR4 FKBP3 ENDOD1 ALPK3 NBEAL1 DHX57 RASSF7 PRH1 ZNF675 NOL4L CD34 APOC1 BICD1 CDR2L RGS9 IFIT1 IFITM3 RHOC ODAD3 A2M AP3S2 SNRPC KLHL23 KBTBD3 KCNN2 SDAD1 CCDC121 ZNF555 IGFBP7 FOS ITIH3 SDCBP2 PGM2L1 CDK1 SINHCAF CDKN3 SGIP1 H3-3A LEF1 TANC2 CHST15 C15orf61 CYP4X1 ZSCAN30 RBM38 FRMD4B ZC4H2 ZNF93 MPZL3 PLPP2 WNT9A GNRH1 NACA2 SNAI1 ALDH1A1 L1CAM SAMD5 KCNN3 OCIAD2 ENG TPT1 VPS52 EPHB1 MOV10L1 HES2 L3MBTL3 SH3BP4 CCSER2 C1GALT1C1 EFCC1 GAS6 KNOP1 NIPSNAP3A STOX2 NAA80 PLPP3 NNAT NDUFS1 MCEE DOCK4 CEP68 POLK MYO1D FMO5 CAPN5 HLA-G FLNC SLPI LAPTM5 TUBA1A KRT222 PDGFB STN1 JCAD PRKG1 GRPEL2 ZBED5 CHST8 LYSMD4 ITIH5 CHCHD1 ARL17B DECR1 TRIL PDLIM7 ANPEP ENKUR SNX16 ST8SIA4 LAT2 P4HA3 SORT1 ACSL1 SMS ZNF606 JAG2 RPSA GIMAP6 GRAP FAR2 LINS1 C19orf18 ABI3 ERV3-1 DYRK4 ZNF540 ITGA3 LRRN4CL NIBAN1 MOSPD1 KIAA1671 PIERCE2 P2RY2 IGF1 POP7 PLK2 CCDC146 UBE3D ARV1 ENTPD1 SLC44A2 SUGP1 ZNF704 MORN2 CCDC68 CBX1 FGF13 AIMP2 PIN4 HAUS1 NAP1L3 FANCM ZNF283 TIMP1 CALCRL DELE1 CCN1 GOSR2 GABRE ARHGEF3 AIDA OSBPL6 RASGRF2 DTL CASP8AP2 COPS4 GDF15 ITGB4 EFEMP1 ZNF691 PREP MMP2 SULT1C4 TTLL7 RAB31 HSPG2 GIMAP5 ZNF30 SMIM30 MORN4 KRT27 NPAS2 NDRG4 CAVIN3 PIGC RPAP2 UNC5B RITA1 ELN FAM220A ZNF519 RBM43 ITGA2 GPX7 ARHGAP18 MAP4K2 AHNAK2 ZNF136 RUNX1T1 GBP4 OAF NUDT12 TMEM233 SGCD OSBP2 NOX4 PRAF2 DDO RCSD1 KIF3C GBP1 URB1 GEMIN6 FCSK RAB9B ANKMY1 RNF152 CLEC14A IRAK1BP1 NHSL2 CCDC184 CFAP46 SDCCAG8 KCTD17 ZNF506 FN1 CDK5 FBXO28
Column: 41467_2025_64981_MOESM3_ESM.xlsx-upregulated-Unnamed_84

Genes (2438): CACNA1A LENG8 NRBP2 ATAD3C NT5C LIN37 ALDH4A1 RASGRP2 SCAF4 KREMEN1 ATP8B1 MSANTD3 AMFR CC2D1A ETV3 COL18A1 CMTM6 BOK UBE2S MCC CSNK1G2 HMSD FICD FAAP24 PHLDB2 OTUD4 FAM89B KLHL35 SPATA1 GP1BA LOXL1 MCTP2 VCPKMT FLYWCH1 CDC42 TTC39C GFER LYZ SPIRE1 B3GALT6 THSD4 STRADB WHAMM TMEM248 SNX10 CDC37L1 GALK1 LY6K GADD45G ASB1 ZNF700 QKI FCGR2A ZNF492 ST3GAL4 ZBTB41 IL34 FBXO5 ZNF584 ACADVL MIF GPR137C DAPK1 KLF10 LDLR RAB12 AMOTL2 AKT1 LRRC3 MKNK1 ZNF322 ARF5 DNAJB6 PFKFB3 FADS3 POGK OGT UBE2A TENT5C WTAP PLGRKT GABBR1 DYNC1I1 DUSP2 SLC25A20 SELE CAMK1 MALT1 CHST11 NABP1 CCDC24 DDAH1 MYOM2 NBPF14 EFHD2 IVNS1ABP KPNA4 NT5DC3 BST2 C1orf21 GALNT6 MISFA CDKAL1 RALGDS PPP1R9B NFKBIE VANGL2 MARCKSL1 EIF1AD WDFY3 PACSIN3 RIPPLY2 CCDC136 EPOR TNFRSF1A POLE MED14 QTGAL NBPF9 GABARAP INHBB GMPPB SFMBT1 SH3GLB2 NGRN VSTM4 XBP1 SHISA2 ZNF267 SENP5 CDK18 ITCH NBEAL2 SNX18 PER2 ZNF549 BMAL2 UNC5C AMD1 IFRD2 HIPK3 BHLHE40 SKP2 ITGAM TMEM150A NFATC2 AFDN PDK3 ISOC1 HEY1 PPP1R14A RAB8B FOXO3 MBD2 MTHFR MOSMO NRXN3 LTB4R2 TPM1 TCHH CDV3 TAF13 LTBR FXYD1 CAPN15 ARIH1 CSNK2A2 CNBD2 MYOZ3 KIFAP3 GLIPR2 CHCHD10 RYBP TRA2A ATP11C PDGFA B4GALT5 GPRC5C ATAD3A CDO1 P2RX4 SESN3 INPP5E NEDD4L C1orf198 GDAP1 AKAP17A GOLGA3 ZNF853 DDX39A DNAJA4 SREBF1 SRSF6 LIN7B NOCT GAS7 AP1AR NDUFAF5 RGN ZBED1 FAM171A2 SETD9 PIP4K2A CLEC4M TSPYL1 USP42 LY6E NPHS1 SLCO3A1 RAB31 CR1L EIF4E3 EIF5 TICAM1 GPIHBP1 ENAH RAPH1 TCF15 ULK4 PBRM1 DVL1 GIGYF1 COL27A1 GADD45GIP1 HSPA4L TUFT1 CHORDC1 MAP1LC3A SLC27A2 CXorf38 MED24 TSPAN4 AMPD3 TP53BP1 PTGS2 COG3 JMJD6 FMOD NFKBIB SLC2A4RG USP6 ITGB5 NOP2 CASTOR1 ING2 AGAP1 PDE4B CTSK FAM117A NXPE3 MTFR1L HHAT CYB561D1 C11orf96 NECTIN3 GDF10 LARP1B RAB34 SPCS3 DHRS3 ANKRD10 CLEC1A KISS1 OSBPL10 PAK3 MEGF6 RAB28 EGLN1 FDX2 RNASE4 SPEF2 FAM120AOS SRSF9 PPP2CB ANTKMT PELI3 RABL6 AXIN1 AHSA1 CEP120 SLC38A12 SMYD4 NTN1 PRX NFKB1 SLC60A1 C20orf96 ZNF597 REX1BD PCK2 INSR ANKRD37 P2RX7 KRTAP4-11 ZBTB7A CREBRF BAHD1 NPPC HMOX1 PLEKHB2 PEBP4 CD47 CDC42EP4 ZBTB2 ASAP1 ZBTB47 CASD1 AGAP4 MEI1 NLRP1 CRY1 INF2 RIC3 RAP1B IL32 STK17A FAHD2A SRGAP1 IL17RB RGS3 FAR1 BAG3 STUB1 VIPR1 BATF CCDC74A POMGNT1 NRARP PCNX3 TPM2 GNAI1 SENP6 FSTL1 YTHDF1 PRDM15 PKN1 IFFO2 ZBTB34 ATP6V0E2 TRAPPC3L CTSZ SMOX FAM131A LPIN2 HSD17B8 MSC RBBP8 SLC20A2 TNFRSF9 MX1 FANCB GRK6 TAF7 VARS1 MYO1C UAP1L1 WDR45 RAP1GDS1 MCL1 DENND2B ZDHHC23 PCDHGB7 TRNT1 ZNG1A DTX1 MFSD12 GPATCH2 COTL1 RFTN1 ALDOA KDM6B SIRT1 CTDSPL ARID5A USF1 STRN3 STX10 EVA1C BST1 TOB1 KHDRBS3 CCNY MAN2A2 CEACAM19 SEC22B STK11 EED ZNF263 MYRIP RAB22A DEAF1 RAD51C KLHL5 ASRGL1 MAPK8IP3 PHLDA2 PEG10 UBE2M SAR1A RAD50 UNC13A PRDM11 GRAMD1C ILKAP PYCR3 RAPGEF3 DNAJC11 ZFAND4 ENPP4 ARHGEF11 ZNF529 KLHL42 THY1 ORMDL1 TTC7B HSPE1 SFPQ DUS1L CD9 KIAA0513 ZDHHC14 PCOLCE ADAMTS9 ZNF805 SAP30 GLRX5 CHIC2 CCL20 OTUD1 CSF3 PRPF39 CHD2 NECAB3 PYROXD2 COBLL1 HSD3B7 OTULIN LAPTM4B TCF3 ELL RUVBL1 EEA1 CIART SCAF8 ASAP3 TSPYL2 CPLANE2 TRIM69 RAMP1 TNKS2 HDX UPP1 WRN DRC12 LYSMD1 DDIAS TET3 SPTY2D1 POMC CISH ITPKC FANCI SPARCL1 ZNF408 EPB41L1 TNFRSF10D ZNF414 NRL LIN7A CLSTN3 CYTH1 ACOT7 GSDMD ZFAND2A GANC PTGFR GCOM1 SLC30A7 WARS1 INSIG2 TMEM47 MYC RPS6KA6 ACTMAP BRI3 VAV2 FJX1 NIT2 AP2S1 PLEKHA3 MFHAS1 PDCD7 SNX33 STC1 MAFF SS18L2 RANBP17 KIFC3 HSPA9 ZNRF1 ULBP2 PCDHGA10 MARK1 SNX21 MATCAP2 RCAN1 UBE2G1 FDXR PEX6 HDHD3 CNGB1 HES4 ING1 ABHD17C GSTZ1 TRMT44 NFIL3 SNCG ZNF547 AVIL SPPL2A CLIC4 CCDC18 TLNRD1 NPY1R C2CD4B TAGLN ZNF208 CAPN10 KIF1B COL5A2 NCEH1 HEXD MDFIC ZNF787 CMPK2 PLCD1 DCLK1 RBM28 NLGN4X PSMD9 NPL FOCAD JUND FGFR2 KCNE1 DLG4 MRNIP DDX51 SPNS3 ZBTB26 METAP1D THSD7A S100A9 FGF11 ZNF575 TPD52L2 SLC12A7 ZNF558 BACC1 SEMA5A ANKLE2 POLR2J3 MRPS12 STX1B AGPAT3 CTSD S100A2 RNF169 HIC1 BRPF1 PIM2 NYAP1 NFATC1 RDH10 MSX1 SERPINB9 ACADS CDC42SE2 SLC15A3 ZBTB18 ZFC3H1 PHLDB3 LONRF1 CD200 LRP8 KIAA0930 ACKR3 EAF1 TLK2 GOLGA8B PTEN SLC4A7 RUSC1 MARCO TMEM237 PALLD GPR180 CLCN4 GDPD5 STK39 DUSP23 NME4 TAPBP LSM12 PCBP4 GUCY1B1 MICB IRAK1 PYCARD B3GNT9 TUSC3 CCNG2 EIF2AK4 PRR7 KSR1 SUZ12 HSPA8 SLC52A2 PALM EIF4ENIF1 PANX1 ARHGEF10L SIK3 PRDX5 TRIQK FOSL1 SSH2 LAMC2 FGD1 TADA1 JAK2 ZNF765 FGL2 HIF1A KMT2B DTX4 HAS3 FOXRED2 LACTB ZNF780B C6orf120 COPZ2 GIPC1 GMPR DENND4B S1PR3 CD81 RNF24 SPAG1 APOM YAP1 SMARCA1 CEP164 SHC1 HIPK1 TXNDC5 RTL6 SESN2 ADA B4GALT3 ZBTB10 ARL4C PCGF3 CSF2RB OCLN TOX2 IPO4 ZNF618 UCHL1 B3GAT3 ADGRL2 NMT1 GNG10 SP6 SPATA13 ALDH1A3 MYL5 C12orf75 KLHL27 SYCE1L FHDC1 MMP15 PNRC1 MON2 CXADR C1QTNF1 SDC4 LAGE3 DAND5 ARHGAP26 BRD1 ZNF496 MAN2B1 ANKS6 ZDHHC5 SFT2D1 BSCL2 INPP5A RANGAP1 FAM193B BNIP1 RAB42 IFI27 PCDHB16 DHX37 MXD1 CHST1 RNASET2 TCEA3 JOSD2 C1orf56 CCDC117 TBK1 SLC9B2 TNFAIP2 GPSM1 RRAS NF2 LYRM9 PLAGL2 ZNF142 PPP1R3F ARHGAP21 PAQR7 TRIM14 CX3CL1 NANP DNAJC21 ANTXR2 NUDT8 ZNF232 ZNF318 UFM1 SGO2 MAPK12 ARC STXBP5 RNF135 TRIM59 PTDSS2 CEBPG CXCL2 ZC3H12A UTP6 YJEFN3 TMCC3 EME2 ERRFI1 HOMER1 SLC50A1 PBX1 RCOR1 TMEM62 CDC34 INO80 DUSP5 GJC2 EOGT ITGAV IMPA2 ADNP2 RGCC RAB3IL1 OLFM1 MAFG MTURN AUTS2 NGLY1 RGS16 OSBP RECQL5 MECR ACBD3 RNF141 BRPF3 LRATD2 CYLD FRAT1 FXYD2 ITPA EPHX2 TBC1D1 TPRG1L RRP36 HDAC10 FNIP2 NEURL2 SMAD3 BACE2 CDK9 RIGI HSPA1B EHBP1L1 IGSF23 RBM15 TOMM5 PAK1IP1 VAC14 ZBTB49 GPX3 SIPA1L3 SBF1 ENGASE C1RL RTL5 ASXL1 EGR3 HHEX SEMA3D ASNS NPIPB15 MROH6 ENTR1 SEH1L SRRM2 YARS1 TMEM177 SLC25A42 CABLES1 SMPD4 STIMATE RCCD1 HOMER3 PCDH7 LSAMP CTU1 SLC71A1 MESP1 CTTNBP2 INPP1 PDXK ZNF619 ETNK1 SAMD4A PIGW C2CD4C EARS2 LRRC27 LIN7C HEMK2 TAPT1 HMGN4 MAN2A1 REM1 DSP SHISA4 AKAP7 ZNF217 TFCP2 TRMT61A AKNA C18orf32 LARP6 ZMAT3 ANO8 CARHSP1 NRAS BEST1 ENPP1 AJM1 NCOA6 CDK6 PHC2 DONSON ATF5 HNMT HDHD2 ZNF35 TLN2 GRB10 ZNF256 PPP2R2D HSPA6 RFESD HDAC9 PAOX CHD1 WWC3 MAP3K13 TRAF3 IL17RC RNF144B FBXO48 DMKN ABHD1 SEMA4A POGLUT1 TRAF6 TRAK2 SLC48A1 HSD17B14 INTS6L FGFRL1 MTHFD1L KLF3 ACOT4 URI1 CAMSAP1 TASOR2 UAP1 SOCS2 TLK1 COL8A2 MXD4 PPP1R14B PNO1 C1orf52 OAS2 TTC9 MYCN PHC1 LRIG3 PDLIM1 RP2 MAFK CCDC152 SLC49A3 GPRC5B ELP5 MAD2L1 NAALADL1 U2AF1 HNRNPH1 TSHZ1 SLC7A5 TSPAN10 ZNF12 UBE2O MXRA7 ABCA3 SLC2A6 APBB2 PPP1R12C STXBP6 RGS5 BEND7 EGR4 GLI4 HSBP1 TENT4A VEGFA RNF217 SETD1B PPAN UBA5 ZNF460 LRCH1 TRIM41 NTF3 MBD3 LZTS2 GALNT16 PPFIA1 CTF1 DCBLD2 OGFRL1 ADISSP APH1B URGCP ZNF738 OMG ERO1A RFLNB CENPN PAM16 C2CD2L HYKK FLCN C1orf174 CEMIP2 OSBPL3 FBXO33 SPIN3 EEF1AKMT2 PAFAH1B1 PGP SNAPC4 RIOK1 NBPF15 ZNF284 NBPF19 CAB39L MIDN HOXA10 COG8 ERBIN PTPRM GPAT3 CHST10 CIMAP1D ULK2 INTS1 PRR5L ATG14 MIGA2 PCSK5 SERPINB1 CCL4L2 EZH2 ZNF652 SPINDOC TBX1 KIF21A ATP11A EMID1 NEIL2 FAM184A SMNDC1 ADCK2 HIVEP1 PPP1R35 HOXD10 TMEM132A EVI5L ENTPD6 DYRK3 FAM234B KLF16 ZBTB5 MEST YRDC NLK NENF PHF12 NBPF20 RHOD BBC3 NUPR1 EFNB2 MID1IP1 UCP2 STRN RNF138 PARD3 CD83 ATPAF1 SCUBE2 SURF2 STX4 RHCE LHPP PABPN1 TM9SF3 CKAP2 ETV5 USP37 CLEC2B ZNF836 CHMP1A COMMD1 SEMA6B NR4A3 ASB13 DNPH1 NT5M ECI1 SOS2 TLE3 SRC LMNA N4BP1 LIFR GRHL1 CEBPB ADAMTS4 NUP153 EP300 ZFPM2 ETV6 GPR137 OTC RIT1 PPP6R2 ALOX5 DDX60L PTGES APAF1 TRAPPC10 VPS13D ACACB EPS8L1 ARHGAP42 WDR81 OTUD3 ITGB1BP1 CD38 CTTN NAA50 FAM124A NFE2L3 VWA1 CUL3 NXN GNA13 C8orf82 PRELID1 LATS2 ACOT11 PDCD5 ZNF653 ZNF668 BAMBI PPA1 GRIK5 CLDN5 SPRING1 MAP1B RASGEF1B IGFBP3 LTBP2 SLC12A5 TMED4 ACTR3C CSF1 DCAF15 KLHL17 CFAP410 ANGPTL4 COL12A1 TBC1D12 ABLIM3 NME2 MORC2 UBD C1S TYSND1 CCL19 GEM MIOX MT-ATP8 SLC25A35 SPRY4 SLC39A14 ZNF266 FDX1 RIPK1 LDLRAD3 METRN ROGDI CREBZF CRPPA FAM184B FOXO1 CSK ARHGAP28 NXT2 DNAI4 SPACA6 NUDT4 TP53BP2 LAMB1 RRAGC SDE2 STS GTF3C1 DCUN1D3 MMEL1 KIRREL1 FLNA SRGN CXCL5 ROCK2 TNRC18 CKS1B ANAPC15 BOD1L1 DNAJC3 NFKBID DNAAF5 JAG1 CEMIP TBX19 MEX3D CCDC50 TMEM144 HSP90AA1 MAP2K3 RCN3 DHRS11 CCL5 SLC31A2 EGLN3 CYB5D1 VAMP5 SIAE AKIRIN1 FAM3B VPS37D FIBIN BTBD6 TDP1 STX11 CSGALNACT1 SEMA6C RBPMS2 RSAD2 POU6F1 SLC20A1 FCGRT GPS2 GPM6B RAB11FIP3 ZNRF2 CCDC102A ITPRIPL2 TDRD7 CLCN5 KLHDC8B TAB2 NKX3-1 NRG2 TYMS ADAMTSL1 ANXA6 E2F6 CCDC57 PLXNB2 KBTBD2 CEP97 TP53INP1 PUS7 NUTF2 PSME2 TRAPPC2 SPATA6 RILPL1 PDZD8 TESK1 DCAF17 TGFB2 FAM174C SMURF2 ZNF124 PRKACA SLC19A1 TIGAR E2F5 FBXL19 CXCL3 GRK4 DLG3 SUV39H1 ZDHHC18 TRIM22 BACE1 DYNLT2 MSL1 THRB TM9SF1 ATAD2 PCBD1 LPIN1 SEMA6D METTL8 IPMK LRRTM2 ATP6V0A2 WNT5A PGAP6 BHMT2 STK17B FOSL2 GTPBP2 BCL3 SSPN NUDT4B CYB5A LTBP1 SELENOM SLC5A3 ZBTB24 SLC4A1 IFRD1 ZSCAN21 BRSK1 TBC1D24 ANKRD9 NEO1 LRRC73 ASAP2 TIMP3 OSER1 JMJD8 WBP1 PPP1R9A AFAP1 GEN1 ZXDB PLXNA3 FANCA URB2 ZSCAN5A SUCO CBX6 SLC25A45 RC3H1 SH3RF3 IPPK EIF4EBP3 LRP3 TIMCC IRF9 PPIF PARPBP KCMF1 FZD8 POGLUT3 MET SLC7A8 CYP51A1 ZPR1 PSEN2 TRPM3 PIM1 CDK7 BLOC1S4 TRIB1 GSR TM7SF3 NSMF ME1 KITLG GCA COMTD1 LRRC8B CAPZA1 CNOT9 SLC44A3 ARNT2 BOP1 SUMO4 ICE1 ARL5B SUMO3 ATP11B MTA2 ZNF140 TCFL5 CFD ZNF598 MGST1 CCDC85C EFR3B TCEAL2 SPRY2 DSE FLRT2 PPDPF PLEKHH3 TMEM273 HES6 KIAA0040 DCLRE1B KCNJ2 ZNF300 ADSL ZNF736 SLC7A1 PHPT1 RFX5 BPHL RFNG SRBD1 ZNF487 AGFG1 RARG PLSCR4 MEGF11 SEC22C RHBDL2 RPS19BP1 SURF1 DMPK MED13 STOM SLC25A44 APOBEC3F MATN2 IRF8 CEP15 BICRA IFNGR2 TMEM120B ABHD3 DHX35 NTN4 BAZ1A ELL2 HAGHL MMD SPAG9 ARID5B MYO1E AVEN MAP3K12 LRCOL1 SPAAR CCDC28B PIK3C2B PODXL2 TNFRSF1B KLF5 MLF2 OSBPL1A ECPAS SLC35F2 ADAM32 POPDC2 BCAR3 ETS1 MAGI3 TNIP2 ZMIZ2 STX2 SET GALNT15 SMURF1 IRF1 UBTD2 BCLAF3 RGS7BP NR1D1 PSD3 CDKN2D GTPBP6 ARMC5 TLR4 GSTM2 TNFSF9 C8orf58 TATDN2 NSMCE3 AKIRIN2 SLC25A29 NCOA7 ETV7 CAMK2N1 TGIF1 LAMA5 LRATD1 CNOT6L MEX3C SLC27A5 MCAM UGCG SPRED2 PRRT2 TBCCD1 PRNP PET117 WNK1 RHEX PTP4A2 ZFAND5 HMGXB3 TYMP ZNF382 RABGEF1 LIMK1 CD52 SLC39A4 GCLC PAXBP1 PDK4 PRICKLE3 ABLIM2 RANBP9 NUFIP1 FASTKD3 GSAP KLF13 ABRACL TNFSF12 CCNB1 SOX12 PSMA6 CDC42EP5 ARGLU1 ZNF775 ZNF473 TRIM23 LGALS1 CDC42SE1 USP12 MED26 RHBDD3 CHN1 PLAUR CD44 FMNL2 SLC25A25 ZNF593 PLLP PCDHB4 FEZ2 SEL1L3 SVIL CORO2B FAF1 ARL8B SPON1 STOML1 PDCD1LG2 MSH6 PM20D2 GOLGA6L9 LYPD3 TRIM16 PPP1R2 PDLIM2 CARMIL1 GLS DHRSX MMP17 RHEBL1 SAV1 RHEB WHRN MUC3A SLC35G1 ERI1 AGMO ABHD11 TMEM238 STEAP3 HYI NOP16 SLC27A3 TTC4 TMEM44 CCDC9 TMEM74B HROB IL6R CCDC191 NQO2 B4GALT2 ZNF831 CACHD1 YTHDF3 HRAS CCR10 G0S2 SYNJ1 CD24 SIK1 SPMIP5 NKTR PTGES2 RIN2 RFTN2 DAPK2 SSBP4 FKBP4 SGSM3 AGAP3 BMPER TIMM10 CEP131 TMEM131L BCORL1 CACTIN RND1 SAP30L RRP15 EMC9 TAP1 ARID4B SGPP1 VPS37C MYO9A INO80D TRAF5 TRAF4 ZBED3 FAM219A CEP83 GUCY1A1 FAM107B HABP4 TIFA RELT PAN3 CHL1 GAS1 HDGF ZNF304 PDGFD TANC1 ZNF343 LYVE1 C19orf12 CADM3 SPRED1 EZR HOXD3 NAGLU CARD14 PCGF5 RBP5 SELENOW BARX2 PLEKHF1 SEC24A ABCB10 NUFIP2 LAP3 RBM19 SLFN5 TVP23B PWWP2A JPH3 ERN1 ENO2 SLC35D2 NR5A2 GNAI2 ATG2A PTCH1 ARK2N NR1D2 ZNF761 TBC1D9 RRAS2 ITPR2 CCL14 PHF10 ATXN1L PHF19 IRX3 SERPINB8 SEMA4C HMBS DPP4 SULT1A3 MAP3K9 COX18 FOXK2 TLE2 REC8 UVRAG DIP2C CUEDC1 GPM6A LTF MPND TMEM70 AKAP8L HSPB8 NPLOC4 HOXB7 SSH1 LOXL4 MAP3K14 CTNNAL1 TIGD5 RAB39B FAM241A ZNF649 TNFRSF14 ARHGAP5 HTRA2 MMAA RRBP1 PVR WASHC2A AXIN2 TRIB2 EPOP PHLPP2 CITED2 CD93 APOD NTS EGF VSTM2L SYT15 IRF2BP1 TLE5 TNS3 TDRD10 COL4A2 FILIP1L SLC30A1 DNAJC5G EOLA2 C8orf88 GRTP1 HOXD11 RELB TUBG2 SLC25A19 ZNF614 CTPS1 SORBS2 IQCK ATF7IP2 ADAM23 LRIF1 NBPF26 DXO STEAP1B TLCD2 ARHGAP10 HSPD1 RNASEK NUP58 GCH1 CORO7 RASAL2 NINJ2 COL6A1 ATP2B4 PLEKHJ1 LBH CHKB ELK1 ZBTB21 RB1 EPB41L5 IQSEC1 ACSS3 PDLIM5 PLCXD3 MED30 FADS2 LMCD1 UTP15 C1R MILR1 SP3 RASGEF1A CLIP3 PTPN2 DDX47 TMEM33 HMGA1 SDSL RHOQ ZNF275 KIF27 PTPMT1 CTNS SSX2IP FAM76A RND2 CHADL ZER1 ZNF433 MCRIP2 SAMD13 ACCS WSB2 RNF215 ARL16 SMO NHSL1 OSGIN1 RAB3A IGF2R GOLGA8A EPSTI1 PLCXD1 PCSK6 KLRG1 DLC1 ARSJ ACTN4 TRIM66 PITPNC1 FKBP9 PILRB PELI1 KIF2A QSOX2 ZNF579 CILK1 RELL1 PYCR1 CHAC1 NLN TMEM150C PRXL2C CIMAP1B USP7 CITED4 SELENOI SEPHS1 EYA3 FASN LIN52 DGKQ FKRP CDK2AP2 B4GALT4 ITPR1 MDM2 CLDN10 ACTR3B IRAK2 NCK2 RASSF2 FAM53B PISD TRAF2 S100A3 HNRNPAB DOT1L MAML2 FUOM NUP50 ZC3H7B FKBP5 FBXO11 ZNRF3 IL4R BIRC3 TMEM217 TGIF2 NDST1 ADM2 EMB HRCT1 WDR55 ACHE MIX23 PAWR TSR3 TRUB1 EVC2 SRSF10 EEPD1 B3GALNT1 MAZ ZNF554 DESI2 SAMD1 ACOT2 SYNJ2 GCNT4 IGFBP2 UNC119 GADD45A SLC1A5 SIAH1 RAP2C MRGBP LARP4 S100A13 EXD3 ZNF646 DOCK11 PCLAF FHOD1 NUAK2 MAPK11 PAG1 KCNB2 PAQR3 TMEM231 SHB FEN1 GATD3 MRAP2 SRM REL RASSF8 TSPAN7 EMILIN2 ME3 CCDC3 CLEC4G ANKRD40 TOP2A LMO2 TMEM220 ARFGAP1 NR2F1 ATP1A1 AP1G1 RAB24 NCKAP5L SELENOS LAMC1 TIMM10B RAI14 ZXDA USP18 NOP14 COCH REP15 PLA2G5 GSTCD NAV2 KCTD13 ARHGEF17 ERO1B MAP2K2 RUNX1 KLHDC9 LASP1NB DNAJA1 RGL1 FAM89A NISCH IL6 DCHS1 DHODH ANKRD6 DENND2A GPR82 CKS2 B4GALT1 FBXW9 MAP7D1 CYBRD1 GLYCTK IFFO1 OAZ3 ARPC5L FAM169A MGAT2 ZBTB46 C1orf115 LPGAT1 HSPA13 TWIST2 MAMDC4 FBXL6 PAFAH1B2 SHC2 RNF207 MYCBP2 RELL2 RHBDF2 MRPL23 ACBD4 PITPNA TAF10 FSTL3 BCO2 ATG2B ATOH8 AMDHD2 CES1 LRRK1 JAK3 GOLM1 TSPAN15 ANO9 ECT2 PLEKHB1 NT5DC2 MGAT4B NR6A1 RIPOR3 DOC2B ANKS1A ARSA RAB40C RBPMS NOTCH2 ZNF316 PLA1A DUS4L RPS6KA3 ZNF777 SAMD14 TPRN SLC25A33 NBPF12 EGR2 TXNDC11 ABCC1 LRRFIP2 CHRDL2 PELI2 SMN1 PKNOX1 SLC35F6 ZNF620 SCNN1B COL4A1 CPXM2 TSR1 TRIP10 LRCH2 NFKBIA INTU EPHA2 ANKRD1 ZNF317 ITM2C RASA4 CNP SOD2 FBXO44 NFKBIZ IFT54 DIP2A ARL8A ANKRD33B SPHK1 ZNF862 MAP4K4 TRIM54 C1orf122 TNFAIP8 DNAJB9 NHERF2 ENPP6 ENPP2 GASK1B MICAL3 GSTM4 ATXN7L3 FRMD4A SAMD10 COL6A2 TRMO PIDD1 RAB17 PDZD2 NFKB2 FAM3A SHANK3 OSBPL11 MIMS1 ABHD17A PRKCZ PDSS1 ZNF410 TNFRSF10B CPSF4 MMP24 ADNP GNE NEK8 GDF15 LRRC75B GSTO2 CPEB4 TMTC1 SNN ABHD17B RRP12 CBLB EIF2AK3 MAPKAPK2 HAUS3 TCF7L2 DBI UBE2D3 ZNF202 WIPF3 METRNL TGFA JDP2 FSIP1 CTSS SRSF2 CXCL1 BCL7C EHD1 HAPSTR1 PAPLN CDR2 MBNL2 FBXO30 KDM2A CCDC122 UPF3A SENP3 GULP1 ADAT3 PGAM5 PXDC1 DDIT3 EBF4 GXYLT1 RCL1 PXMP2 SPSB2 UTP4 MRTO4 NIN IKZF1 FAH CPE BRCA2 IL2RG FERMT3 DAAM1 FBXW11 REPIN1 GDPGP1 B3GNT2 PTCHD4 BTG3 POLR3H KCTD15 SH3RF1 NUDT15 FERMT2 ZNF548 NOL3 C2CD2 CPNE8 DUSP15 ADGRG1 HERC5 HLX RAPGEF1 ATP6V1E2 IFI30 NPEPL1 TAF5L MFAP3L DTX2 TARBP1 CMC4 MGAT4A UBN1 AGAP6 ESRRA PKDCC FIGNL2 THBS1 CCND1 IRF7 ZNF839 STAT5B TGFB1I1 UBE2E2 KIF13A GRINA GFUS CBX4 MYO9B BMP2 HECA PRKCA CLDN23 COL5A1 USP25 LSM14B SLC6A1 CWC25 TMTC2 IL3RA ATP13A3 ALYREF PLXNA1 ECHDC3 OSMR PEAK1 GFPT1 KLHL29 LIMK2 PHLDA3 BRAF PGRMC1 BAX GNAS ZNF71 FRS2 RARRES2 MAP3K8 PRPS2 LMNB1 TECPR2 ZFX UBE2V1 EVA1B FAM76B ZNF219 DMWD CELF2 ACTA2 PTBP2 ID2 UBXN8 DDX42 CCDC69 ZFYVE9 PLCE1 PTPN11 RIPK2 MORC4 ARAP2 PPP1R15B CTC1 WTIP CRELD2 NPHP4 F8 NPTN COPRS STAB2 ARHGEF10 SUSD6 REXO2 NEK11 PIGL AK4 RFX1 AHCYL2 VEGFB ADAM9 MTFP1 SLC66A2 CPXM1 GHRL NPAS3 IL15 KIAA1217 PRSS23 LITAF MOB3C SYDE2 MINDY4 DERL1 PPP1CB NPIPA5 SIPA1L1 ZNF98 FOXA3 DNLZ KCNIP1 TNFRSF10A SLC41A1 TENT5A HACD1 HSP90AB1 KRABD2 MUC1 NSMAF AIF1 LGALSL ACKR1 MITF SLC25A51 GTF3C4 PLCG2 CYSTM1 LOC102724594 MRPL18 KANK3 HSPA1A KPNA5 B3GNT5 POLR2L SLC12A2 TGFBR3 FAM162B CNKSR3 RALGAPA2 ANKDD1A LDLRAP1 POLD4 DDHD2 KMT5A FOXC2 MVK H2AC25 TNC ZFAND2B IL27RA UBE2Z SMAD4 SGMS1 APOBEC3C FBRSL1 IER5L MICU3 DUSP8 GRK2 SUSD1 SCARF2 DUSP14 C9orf40 PLXNA4 CIB2 OCRL MYLK C7 UBALD2 ARHGAP23 NSD2 PLEKHM2 GPX4 AP5Z1 JCHAIN ABCB8 SPATA6L GIPC3 MIIP EGLN2 FBXW5 SNX30 NIPA1 EXOC6 ATMIN POU2F2 KLHL36 TEX10 CFAP263 APRT CENPL ZNF639 PCDH15 BLTP3B CDC14B NR4A1 SMCR8 ZNF385B NEU1 KAZN DYRK1A MRPL4 BPNT2 TMEM256 BTN2A2 SFXN2 SH3BP5 ATP1B1 RAB21 MMP16 SNTA1 CACYBP CCDC134 PIM3 REXO1 BAALC CLCN2 SULT1A1 AEBP2 ZFTRAF1 CD46 POMT2 PLAAT1 XYLT2 SMAP2 CCN2 RTN4RL1 ID4 EPAS1 TXNL4A PPP1R15A ABLIM1 ZC3HAV1 TMSB10 ZNF436 CDK2AP1 RAD52 TAMALIN SDF2L1 STX16 CD274 VSIR ZNF48 PI4K2A TBC1D20 NME1 CAPG BATF3 HSPH1 ATAD3B MMRN2 VCAM1 EDEM1 BAK1 DGKD BRMS1L CALHM6 TNFAIP3 DRAM1 ZNF813 TFRC SCARB1 ZNF662 CXCL8 NUDT19 CLPTM1L SPNS2 STARD10 ADCY6 TRAF1 UBL3 C1orf54 PPP1R3G COL9A2 CDK3 ADAMTS3 SIN3A ICAM1 MIDEAS CGAS CYP4V2 MEOX2 HP TIPE3 ZMYND19 SGPL1 MYO18A CAMKK2 AGO4 IER5 MPP3 VASN CYP1B1 SLX1A NPIPB5 STAB1 CHDH ICAM4 TRMU THEMIS2 SLC35F5 COL16A1 AMOTL1 PIK3R1 PALM2AKAP2 NME3 SQSTM1 STRN4 AREL1 KAT2B STK40 BZW1 TBC1D4 RAB20 NOL12 RAP2A SLC16A4 TRIB3 RNF19B
Column: 41467_2025_64981_MOESM3_ESM.xlsx-downregulated-c0_ACKR4_SCS_ceiling_LEC

Paper: PMC12623973 (part 2 of 4)
